Gene lists read by software from the paper's tables and supplementary files (Rummagene). Names were converted to human gene symbols, whatever the organism studied; row order is not kept.

Genes (35): B2M CALR CD274 ENTPD1 ERAP1 ERAP2 FAP HLA-A HLA-B HLA-C HLA-DMA HLA-DMB HLA-DOB IL10 INHBA IRF1 IRF2 NLRC5 NT5E PDGFRA PDGFRB PDIA3 PSMB10 PSMB8 PSMB9 PSME1 PSME2 STAT1 TAP1 TAPBP TAPBPL TGFB1 TGFB3 WNT4 WNT7A
Column: 12967_2024_5846_MOESM2_ESM.pdf-0-Unnamed_0

Paper: PMC11577735
